Paper: PMC7049195
Source: Rummagene, which extracts columns of genes from supplementary tables. Genes are given as human symbols even where the study used another organism, and not in the table's order.

Column: 13287_2020_1613_MOESM7_ESM.xlsx-Sheet1-Gene
Caption: chain reaction (RT-PCR). The primers used in this study are shown in Supplementary File **7**  Additional file 7. Primers used in this study
Genes (6): ANGPT2 CA2 MPZL2 PLVAP RNASE1 TIE1

Column: 13287_2020_1613_MOESM5_ESM.xlsx-Sheet1-ID
Caption: in Fig. 2d, and a summary of the WGCN is provided in Supplementary File **5**  Additional file 5. A summary of the WGCN
Genes (1496): A4GNT AARS2 ABCA1 ABCA10 ABCA2 ABCA5 ABCA6 ABCB10 ABCC5 ABCD4 ABCG2 ABHD17B ABHD8 ABI1 ABRACL ABTB3 ACACB ACAD8 ACBD4 ACP5 ACSS1 ACTN1 ACTR1A ACTR2 ACTR3 ACTR8 ACVR1 ADAM28 ADAM9 ADAMTS10 ADAMTS13 ADAMTS2 ADGRB2 ADGRG1 ADHFE1 ADM ADPRHL1 ADRA1D AEN AFAP1L2 AFG2B AGA AGAP4 AGAP6 AGBL3 AICDA AKAP12 AKR1C2 AKR7L ALAS1 ALDH1A1 ALKAL1 ALKBH2 ALPK1 AMH AMOT AMPH ANG ANGEL2 ANGPT2 ANGPT4 ANGPTL2 ANGPTL6 ANK1 ANKDD1A ANKLE1 ANKMY1 ANKMY2 ANKRD1 ANKRD13D ANKRD22 ANKRD24 ANKRD40 ANKRD53 ANKS3 ANKZF1 AOPEP AP1G2 AP2S1 AP4S1 APBA1 APBA3 APC2 APLNR APOLD1 AQP1 AQP11 AQP3 ARF4 ARF6 ARFGAP3 ARHGAP1 ARHGAP20 ARHGDIB ARHGEF10L ARHGEF37 ARIH2 ARK2C ARL2 ARL4C ARL6 ARL8A ARLN ARMCX3 ARPC3 ARPP19 ASAP3 ASB16 ASB2 ASCL2 ASH1L ASPHD2 ASPRV1 ASPSCR1 ATG14 ATG16L2 ATG4A ATG9B ATIC ATL1 ATP10D ATP13A2 ATP2A1 ATP2C1 ATP5MC3 ATP5PB ATP6V1B1 ATP8B4 ATPAF2 AURKA AVIL AVL9 AZI2 AZIN2 B3GAT3 B3GLCT BANF1 BAZ1A BCL10 BCL2L2-PABPN1 BCL6 BCL6B BCL7A BCO2 BCS1L BDH2 BHLHE41 BICC1 BICRA BICRAL BIRC2 BLOC1S1 BMERB1 BMP2 BORCS8-MEF2B BRD8 BRICD5 BRK1 BRWD1 BSG BTN3A3 C12orf56 C12orf57 C12orf76 C15orf61 C17orf67 C19orf44 C22orf39 C4BPB C5AR2 C5orf63 CA14 CA2 CAB39L CACNA2D2 CADM4 CALB1 CALCOCO1 CALCRL CALD1 CALM2 CALML4 CAMK4 CAMTA2 CAP1 CAPN12 CAPN3 CAPS CAPS2 CARF CASKIN1 CBLN3 CBX3 CCDC102B CCDC106 CCDC112 CCDC120 CCDC125 CCDC144A CCDC146 CCDC154 CCDC163 CCDC171 CCDC183 CCDC191 CCDC43 CCDC50 CCDC66 CCDC78 CCDC88A CCDC9 CCL28 CCL5 CCN6 CCNE1 CCNF CCNI CCNL1 CCNL2 CCNYL1 CCRL2 CCS CD200 CD320 CD34 CD36 CD70 CD93 CDC16 CDC37 CDC37L1 CDC42EP5 CDC42SE1 CDH5 CDH6 CDIPT CDK5RAP3 CDKN1C CDYL2 CEBPB CEBPD CEMIP CEP290 CEP95 CEPT1 CERS5 CFAP44 CFAP69 CFAP70 CFB CHCHD7 CHI3L1 CHI3L2 CHRDL2 CHRM2 CHST5 CHTF8 CIMAP1D CIMIP2B CLCN2 CLDN5 CLEC2D CLEC4A CLIP2 CLK3 CLMN CLSTN3 CLTA CMBL CMC1 CMTM8 CNN3 CNOT7 CNTNAP2 COA5 COBLL1 COL11A2 COL18A1 COL1A1 COL24A1 COL4A1 COL5A3 COLQ COMMD7 COMMD8 COPS2 COPS4 COQ8A CORO1A CORO2A CORO7-PAM16 CORT COX10 CPEB3 CPNE2 CPT1B CRABP1 CRACD CREB3L4 CRLS1 CRPPA CRYGS CSTPP1 CTBP1 CTC1 CTRL CTSC CTSH CUL9 CXCR4 CXXC1 CYCS CYFIP2 CYP20A1 CYP21A2 CYP2D6 CYP2D7 CYP2E1 CYP3A5 CYREN CYTIP CYYR1 D2HGDH DAAM1 DALRD3 DAPP1 DBF4 DBP DCC DCP2 DCT DCUN1D2 DDIT4 DDX43 DDX47 DEAF1 DEF6 DEGS2 DEK DENND2C DENND4B DEPTOR DGKG DHRS3 DIPK2B DIRAS3 DKK3 DLGAP4 DLST DNAJA2 DNAJB4 DNAJC12 DNAJC18 DNAJC8 DNAL4 DNASE1 DNHD1 DOCK2 DORIP1 DPH1 DPH2 DPP7 DR1 DRD4 DRICH1 DSTN DTWD1 DTX2 DUSP11 DUSP14 DUSP7 DYNC2LI1 DYNLT2B DYNLT3 DYRK3 DYSF DZANK1 E2F3 E4F1 EAF1 EBI3 EBLN2 EBPL ECD ECSCR EDN1 EEF1AKMT2 EEF1AKMT3 EFCAB10 EFCAB3 EFCAB7 EFHC1 EFNA1 EFNB2 EGFL8 EHD4 EIF3J EIF4E2 EIF4EBP3 EIF4G2 ELMO1 EMC9 EMP2 EMX2 ENDOD1 ENDOV ENKD1 ENO3 ENOSF1 ENTREP3 EPCAM EPHA4 EPHB1 EPHB3 EREG ERMARD ERO1A ERRFI1 ESAM ETFA ETS1 EVC2 EVI2A EXD3 EXOC5 EXTL1 FAAH FABP3 FABP4 FABP5 FADS2 FAHD2B FAM117B FAM13A FAM13B FAM186A FAM193B FAM20A FAM227A FAM228B FAM229A FAM241A FAM32A FAM89B FANK1 FAXDC2 FBF1 FBXL12 FBXL4 FBXL8 FBXO32 FBXO44 FBXO5 FCRLA FCRLB FERMT1 FERRY3 FES FGF11 FGF9 FGFR4 FHDC1 FHL3 FIGN FKBP1C FLNA FLT4 FMNL2 FMNL3 FN1 FOSB FOXC2 FOXL1 FOXN2 FRA10AC1 FRAT1 FRMD3 FRMD4B FRS3 FRZB FUOM FUT1 G0S2 GABRE GABRR2 GADD45B GALM GALNT4 GAREM1 GAS1 GAS2L2 GASK1A GBX2 GCNA GCSAM GDF5 GDI1 GHDC GHR GHRL GIGYF1 GIMAP6 GINS4 GIPC3 GIPR GJB5 GJC1 GLIPR1 GLRX GLRX3 GMNC GNA13 GNAI3 GNB4 GNPTG GNRH1 GOLGA6L10 GOLGA6L9 GOLGA8A GOLGA8K GOLGA8N GOLGA8O GOLGA8Q GOLGA8R GOLGA8S GON7 GORASP2 GPC2 GPD1 GPHRB GPR179 GPR183 GPR35 GPR4 GPR82 GPRIN1 GPSM3 GRB14 GRK6 GRM2 GRN GSC GSDMB GSKIP GSTZ1 GTF2F1 GTF2IRD2B H2AC25 H2AX H2BC18 H3-5 HACD1 HAS2 HBEGF HCCS HDAC7 HDDC3 HDIP1 HEATR1 HECW2 HELZ HERC6 HES4 HESX1 HEY1 HGF HGS HIC1 HILPDA HIPK2 HMBOX1 HMG20B HMGB3 HMOX2 HNRNPDL HOOK3 HOXA2 HOXA7 HOXA9 HOXB3 HOXB8 HOXC10 HOXC4 HOXC6 HSBP1 HSBP1L1 HSD11B1L HSD17B11 HSF4 HSP90AA1 HSPA4 HSPA9 HSPB3 HSPB7 HSPB8 HSPBAP1 HUS1 ICA1L IDH3A IER2 IER5L IFIT5 IFT52 IGF1 IGFALS IGFLR1 IL15RA IL17RE IL18BP IL24 IL7 ILK IMP3 INHA INO80C INPP5A INSR INTS11 ISCA1 ITGA5 ITGA8 ITGB1BP2 ITGB3 ITGB3BP ITGB8 ITIH4 ITPKB JAG2 JAKMIP3 JAM3 JAZF1 JMJD7-PLA2G4B JPH2 JUN KANSL1L KANSL2 KANTR KAT2A KAT8 KATNAL2 KCNAB3 KCNE3 KCNJ8 KCNK3 KCNMB3 KCNS2 KCNS3 KDM8 KDR KEAP1 KHNYN KIAA0040 KIF1B KIF26B KLHDC1 KLHDC7B KLHL24 KLHL3 KLHL35 KLHL6 KLRD1 KMT5C KNL1 KRABD3 KRAS KRR1 KRTAP2-1 KRTAP2-2 KRTAP2-3 KRTAP2-4 KRTAP4-12 KRTAP4-9 KSR1 KY L3MBTL1 LAGE3 LAMA1 LAMA5 LAPTM5 LCE1F LCP1 LDAF1 LDB3 LDHD LEAP2 LEMD3 LEPR LETMD1 LIMD1 LIME1 LIPG LIPM LLPH LMO3 LOC107984876 LRIT3 LRRC32 LRRC39 LRRN3 LXN LYG1 LYL1 LYPD3 LYST MAD2L1BP MAGED2 MAK MAMDC4 MAP1S MAP2K5 MAP3K11 MAP3K12 MAP3K5 MAPK1 MAPK12 MAPK8IP3 MAPKAPK3 MAPRE1 MARCKS MARVELD1 MARVELD2 MAST2 MAST3 MAST4 MATCAP1 MCAM MCRIP2 MCTP1 MED10 MED7 MEF2B MEF2C MEGF8 MEN1 MESP1 METTL26 MEX3C MFSD11 MIB2 MICOS10 MICU2 MIER2 MIGA2 MISFA MLF1 MMP1 MMP10 MN1 MORF4L1 MORN1 MORN3 MPZL2 MPZL3 MRNIP MRPL13 MRPL2 MRPL34 MRPL43 MRPL50 MRPL55 MRPS16 MRPS17 MRPS26 MRS2 MSH5 MSRB2 MSS51 MST1 MT-ND3 MTA1 MTERF2 MTHFSD MTRF1L MUC20 MUC5B MXD4 MYCBPAP MYD88 MYH3 MYH9 MYL12A MYL12B MYL6 MYO15A MYO15B MZF1 N4BP2L1 NAA38 NACAD NADSYN1 NAGA NAGS NANOS3 NANS NAP1L3 NAP1L5 NARS1 NAV3 NAXE NCAPH2 NCF2 NDOR1 NDUFA12 NDUFAF7 NECAP2 NEDD9 NEIL1 NEK3 NELFE NENF NET1 NFIA NFIB NFKBIL1 NFKBIZ NGF NHLRC3 NHSL1 NIM1K NINL NIPAL1 NKTR NLGN2 NMD3 NME3 NME9 NNMT NOD1 NODAL NOL7 NOP10 NOTCH4 NOVA1 NOXA1 NPAS3 NPDC1 NPIPB11 NPIPB13 NPIPB3 NPIPB5 NQO1 NR1D1 NRARP NRK NSMCE1 NSUN5 NSUN6 NT5M NTHL1 NUDT11 NUDT2 NUDT5 NUMA1 NXN OARD1 OCEL1 ODF2L OGFOD1 OGN OLFML2A OMD OMG OPLAH OPTN OR10A6 OTOGL OVCA2 OVGP1 OXLD1 OXSR1 P2RY11 P2RY14 PAK2 PALMD PAN2 PARM1 PARP11 PAXX PCBD1 PCDHA9 PCDHB4 PCDHGB3 PCGF5 PCMT1 PCSK4 PDCD4 PDE1C PDE2A PDE4A PDE5A PDE7A PDE7B PDGFB PDLIM1 PDLIM7 PDZD2 PECAM1 PER1 PER3 PEX3 PEX5L PFDN5 PFKFB4 PFKL PGAP1 PHAX PHF10 PHF12 PHLDA2 PHYH PHYKPL PIAS2 PIDD1 PIERCE2 PIGQ PIH1D1 PIK3IP1 PIK3R1 PILRA PILRB PIPOX PIWIL2 PJA1 PJVK PKDCC PLA2G4B PLA2G6 PLAA PLAG1 PLAGL1 PLCL1 PLCXD1 PLD3 PLD6 PLEKHF2 PLEKHH1 PLIN1 PLIN3 PLIN4 PLK1 PLK2 PLLP PLTP PLVAP PLXNB1 PLXND1 PMAIP1 PMF1 PMFBP1 PMS1 PNMA8A PNPLA7 PNRC1 POFUT2 POLG2 POLL POMZP3 POU2F1 POU2F2 POU6F1 PPFIA4 PPM1H PPP1CA PPP1CC PPP1R16A PPP1R16B PPP1R2 PPP1R8 PPP2CB PPP4R1 PRELID3A PREX2 PRG2 PRKAR2B PRKCD PRKCSH PRMT5 PRPF40B PRR14 PRR4 PRR5-ARHGAP8 PRRC1 PRRT2 PRSS27 PRSS35 PRXL2A PSMB2 PSMC1 PSME3IP1 PSMG4 PSTPIP2 PTBP2 PTCD1 PTGDR PTGER3 PTGES3L PTGFR PTGIR PTK2B PTOV1 PTPN18 PTPRO PTPRZ1 PWP1 QDPR QRFP QTRT1 R3HCC1L RAB11A RAB22A RAB2A RAB33B RAB40B RAB40C RAB43 RAB44 RAB5C RAB6C RAB6D RAB7A RABIF RAD52 RAD9A RAD9B RAI14 RALB RALGPS1 RAMAC RANBP2 RAP1B RASD2 RASGRF2 RBFOX3 RBM24 RBM39 RBM43 RBM5 RBP1 RCBTB2 RCC1L RCOR2 RDH16 RDX REC8 REEP3 REEP6 REV1 RFX3 RGMA RGPD1 RGS17 RGS20 RGS4 RHBDL1 RHNO1 RHOB RIMS3 RIOK2 RIT1 RNASE1 RNASEK RND1 RNF11 RNF121 RNF122 RNF128 RNF139 RNF215 RNF224 RNF34 RNPEPL1 RO60 ROCK2 ROM1 ROPN1L ROR2 RPL19 RPL22L1 RPL32 RPL36 RPL36A-HNRNPH2 RPS18 RPS19 RPS21 RPS26 RPTN RRAGA RSKR RSPH10B RTL1 RUBCN RUNX1T1 RYK S100A1 S100A4 S1PR5 SACS SAE1 SAMD5 SAPCD1 SATB1 SAXO4 SAXO6 SAYSD1 SBDS SCART1 SCNN1A SCNN1D SCYL3 SDC2 SDCCAG8 SDHAF1 SDHB SEC22C SEC31B SEH1L SELE SELENOW SEMA3G SEMA5A SEMA6B SEMA6C SERPINB1 SERPINF1 SERPINF2 SESN3 SF3B5 SFI1 SGO2 SH3BGRL2 SH3GLB1 SH3GLB2 SHANK3 SHF SHROOM3 SIGLEC16 SIRAL2 SIRPB1 SIRT3 SKIC2 SKIC8 SKIDA1 SLC12A2 SLC12A8 SLC13A3 SLC17A7 SLC1A4 SLC20A2 SLC22A17 SLC23A3 SLC25A13 SLC25A20 SLC25A27 SLC25A29 SLC25A34 SLC25A35 SLC25A37 SLC25A5 SLC26A1 SLC26A4 SLC26A6 SLC27A2 SLC27A5 SLC29A1 SLC2A11 SLC35E4 SLC38A11 SLC5A12 SLC5A2 SLC68A1 SLC6A16 SLC6A17 SLC8A2 SLIT1 SLMAP SMAGP SMAP2 SMARCA5 SMIM10L1 SMIM13 SMIM15 SMN1 SMPD1 SMPD3 SMPDL3A SMU1 SNAP25 SNAPIN SNIP1 SNN SNORC SNRNP70 SNX32 SNX7 SORBS1 SORT1 SOX17 SOX18 SOX5 SOX7 SP140L SP4 SPATA6L SPATA7 SPATA9 SPDYA SPECC1L SPG7 SPHK1 SPICE1 SPNS2 SPOCD1 SPON1 SPP1 SPR SPRTN SPSB1 SPSB3 SRGAP2C SRP54 SRSF11 SSC5D SSR4 ST6GALNAC5 STAB1 STAC3 STAM2 STAMBPL1 STARD5 STARD8 STAT1 STIL STK10 STK17A STK32B STMP1 STX12 STX16 STX1A STYX SUCLA2 SUGP1 SULT1A4 SUMO3 SURF1 SURF4 SWSAP1 SYAP1 SYBU SYNGAP1 SYNM SYNPO SYT11 SYT16 SZT2 TAF11 TAF7 TAF8 TAFA5 TAGAP TAGLN2 TAP1 TARDBP TAS2R5 TBC1D17 TBC1D3D TBC1D3K TBKBP1 TBPL1 TBX19 TBX4 TBX5 TCEAL4 TCF7 TCTA TDRD6 TEAD4 TECR TECTA TENM2 TENM4 TENT5A TES TFAP4 TFDP2 TFPT TGIF1 THSD1 THUMPD2 THYN1 TIE1 TIMM17B TINCR TIPE1 TJAP1 TJP2 TKFC TLCD2 TLE4 TLE6 TLK1 TM4SF18 TM7SF2 TMC7 TMED4 TMED5 TMEFF2 TMEM121 TMEM127 TMEM138 TMEM14B TMEM161A TMEM170B TMEM176A TMEM178A TMEM198 TMEM200C TMEM218 TMEM225B TMEM234 TMEM236 TMEM240 TMEM258 TMEM42 TMEM80 TMEM8B TMPPE TMPRSS5 TMPRSS9 TMT1A TMUB1 TNFAIP1 TNFSF13 TNFSF13B TNRC6B TOLLIP TOM1 TOMM6 TP53BP1 TPM3 TPMT TRADD TRAF6 TRH TRIM14 TRIM16 TRIM24 TRIM41 TRIM46 TRIM52 TRIM73 TRIM74 TRIP6 TRMT11 TRMT13 TRMU TRPA1 TRPV2 TSHZ2 TSLIG3B TSNAXIP1 TSPAN13 TSPAN15 TSPAN18 TTC34 TTC9C TTLL13 TTLL3 TUB TUBB1 TUBG1 TUBGCP6 TULP2 TVP23A TWIST1 TXNDC9 TYSND1 UBE2G1 UBE2L3 UBE2S UBFD1 UBN2 UBQLNL UBR7 UCN UCP3 UGDH UNC13D UNC5CL UNC93B1 UQCRFS1 USH2A USP11 USP12 USP13 USP16 USP35 USP38 USP53 USP6NL UTP18 VAMP5 VBP1 VCF2 VCP VPS16 VPS26C VPS29 VPS37B VPS37D VPS39 VWA1 VWCE VWF WDR27 WDR47 WDR59 WDR77 WDR86 WDR90 WDR91 WHRN WRAP73 XDH XKR9 YOD1 YPEL1 YPEL4 YPEL5 YWHAQ YWHAZ ZBED3 ZBTB40 ZCCHC10 ZDHHC17 ZDHHC2 ZFHX2 ZFHX4 ZFP2 ZFP90 ZFPM2 ZKSCAN7 ZMAT5 ZMYND10 ZNF10 ZNF135 ZNF18 ZNF19 ZNF214 ZNF219 ZNF230 ZNF236 ZNF285 ZNF3 ZNF324B ZNF331 ZNF337 ZNF341 ZNF345 ZNF362 ZNF396 ZNF416 ZNF471 ZNF486 ZNF487 ZNF500 ZNF514 ZNF516 ZNF517 ZNF518B ZNF524 ZNF528 ZNF546 ZNF554 ZNF577 ZNF597 ZNF606 ZNF607 ZNF667 ZNF670 ZNF688 ZNF692 ZNF7 ZNF717 ZNF74 ZNF778 ZNF786 ZNF79 ZNF793 ZNF808 ZNF850 ZNF862 ZNG1E ZNRF3 ZP3 ZYX

Column: 13287_2020_1613_MOESM6_ESM.xlsx-hub_summary-node
Caption: same module are usually clustered together. The complete MEGCN is summarized in Supplementary File **6**  Additional file 6. The complete MEGCN
Genes (302): AARS2 ABCA1 ABCA10 ABCD4 ABHD8 ABI1 ABRACL ACTR3 ADAMTS13 ADAMTS2 ADGRB2 ADGRG1 ADM ADPRHL1 AICDA AKR7L ALKAL1 ALPK1 ANGPT2 ANKRD1 ANKRD24 ANKRD40 ANKS3 ANKZF1 AP1G2 APBA3 APOLD1 ARF6 ARHGDIB ARL4C ASPRV1 ATIC ATP2C1 AVIL BCL10 BHLHE41 CA2 CALB1 CALD1 CAPN12 CBLN3 CCDC106 CCDC125 CCDC183 CCNF CDC37L1 CDC42SE1 CDH5 CDYL2 CEBPB CEBPD CFAP44 CHRDL2 CLEC4A CLSTN3 CNOT7 CNTNAP2 COL4A1 COL5A3 COMMD7 COMMD8 COPS4 CORO1A CRABP1 CTBP1 CTRL CXXC1 CYFIP2 CYP2D6 CYYR1 DCUN1D2 DIPK2B DNAJB4 DPP7 DSTN DTX2 DUSP7 DYRK3 EAF1 EBI3 EDN1 EFCAB7 EHD4 EIF4G2 EMC9 ENDOD1 ENKD1 ESAM ETFA EXOC5 FAAH FABP4 FAM13A FAM186A FAM20A FAM227A FAM229A FERRY3 FHDC1 FLNA FOSB GABRE GALNT4 GAS1 GIGYF1 GIMAP6 GMNC GNAI3 GNB4 GNRH1 GOLGA6L9 GOLGA8O GOLGA8Q GORASP2 GPR179 GPR35 GRM2 H2AC25 HACD1 HAS2 HBEGF HCCS HESX1 HOOK3 HSPB8 IL15RA IL17RE IL24 ILK INHA ITGB1BP2 ITGB3 ITGB3BP ITPKB JAZF1 JUN KANTR KCNK3 KIF1B KLRD1 KMT5C KRTAP2-3 KRTAP4-12 LDB3 LIMD1 LYG1 MAP3K5 MAPK8IP3 MAPRE1 MARVELD2 MED7 MESP1 MPZL2 MSH5 MTHFSD MTRF1L MYCBPAP MYO15A MZF1 N4BP2L1 NAP1L5 NCAPH2 NDUFAF7 NEIL1 NEK3 NFIA NFIB NFKBIL1 NHSL1 NMD3 NNMT NOP10 NPIPB11 NPIPB3 NSUN6 OCEL1 ODF2L PAK2 PARP11 PCMT1 PCSK4 PDE7A PDGFB PDLIM1 PHAX PHF10 PHLDA2 PHYKPL PJA1 PKDCC PLA2G6 PLIN4 PLVAP PLXNB1 PMS1 POFUT2 POLG2 POLL POU2F1 PPP1R16B PPP2CB PRR4 PRSS35 PSMB2 PSTPIP2 RAB5C RALB RAMAC RBM43 RDH16 RDX RIOK2 RNASE1 RND1 RNF11 RNF121 RNF34 RPL19 RUNX1T1 SACS SAE1 SATB1 SBDS SCART1 SCNN1D SDHB SEC31B SEH1L SELE SEMA6C SESN3 SLC25A29 SLC25A34 SLC26A6 SLC27A5 SLC29A1 SLC38A11 SMAGP SMAP2 SMIM15 SMPD3 SNIP1 SNRNP70 SOX17 SPATA9 STAB1 STAM2 STIL SUCLA2 SULT1A4 SYAP1 SYBU SYNM SYT16 TAF7 TBC1D3K TBKBP1 TBPL1 TBX19 TDRD6 TIE1 TIPE1 TLK1 TMEM8B TMT1A TNFSF13 TNRC6B TRIM24 TRIM46 TRIP6 TWIST1 TYSND1 UBE2S UBN2 UBQLNL UCN VCP VPS26C VPS37B VWCE WDR59 WDR77 WDR86 YOD1 YWHAQ ZBED3 ZKSCAN7 ZNF18 ZNF214 ZNF230 ZNF236 ZNF362 ZNF471 ZNF516 ZNF546 ZNF577 ZNF597 ZNF667 ZNF692 ZNF74 ZNF79 ZNF862
